Paper: PMC12272824
Gene lists read by software from the paper's tables and supplementary files (Rummagene). Names were converted to human gene symbols, whatever the organism studied; row order is not kept.

Column: main.nxml-Table_1-Genea
Genes (16): CAV1, CDH1, CTNND1, DDIT3, DKK1, FOXO1, FRMD8, INVS, MCC, NHERF1, PTPRU, ROR2, SCYL2, SNAI2, SOSTDC1, TMEM88

Column: mmc1.pdf-0-Gene
Genes (8): AFDN, ARID1A, BRAF, FAT4, HERPUD1, PRDM1, SMAD4, TP53

Column: mmc1.pdf-17-POLR1C
Genes (18): CDC25A, CDCA7, CDK4, CEMIP, DDX10, DDX21, DKC1, GEMIN5, HEATR1, PHLDA1, POLR1B, POLR1D, SCD, SLC19A1, SLC29A2, UTP4, WDR12, WDR77

Column: mmc1.pdf-18-SORD
Genes (8): CD44, CRTAP, ETS2, MRPS30, MYC, ODC1, PPIL1, WDR3

Column: mmc1.pdf-19-Unnamed_0
Genes (70): ABCB7, ANKRD11, ARHGAP27, BCAR1, BRCA1, CACNB2, CCDC106, CCDC39, CD33, CDH13, CDH4, CHDH, CLEC1A, COL18A1, CRISP1, CSGALNACT1, CSK, CTBP2, CTNND1, DENND2D, DHX58, DLGAP2, EDNRB, FAM3D, FPR2, FREM3, GLYCTK, HSPB9, IKBKG, INPP1, KAT2A, LIMK2, MDH1B, MPP1, NCOA4, NGF, NLRP1, NOP58, OCRL, OR8B4, PCDH20, PCDHGA7, PKNOX2, PLAAT2, PLSCR2, PPP2R2B, SEPTIN9, SFMBT1, SGMS1, SIGLEC12, SLC22A23, SLC49A3, SLC8A1, SLITRK4, SOX2, TCEAL4, TJP2, TNNI2, TREX1, TSPEAR, UBE2E2, USP29, WNT7A, ZNF257, ZNF300, ZNF382, ZNF578, ZNF610, ZNF717, ZNF99

Column: mmc3.xlsx-DMRs_promoters-Unnamed_0
Genes (269): A2M, ABAT, ABCB7, AFF2, ANK1, ANKRD11, ANKRD6, APBB1, ARHGAP27, ARL10, ASB4, ASCL2, ATP10A, B3GALT4, B3GNT9, B4GALNT4, BCAR1, BHLHA15, BNIP3, BRCA1, BRME1, C16orf86, C3orf62, C6, CA7, CACNA1E, CACNA2D3, CACNB2, CASK, CC2D1A, CCDC106, CCDC39, CCDC78, CCDC80, CCDC85B, CCNA1, CCNY, CD33, CDH11, CDH13, CDH4, CDHR5, CELSR3, CEP41, CFAP144, CHD5, CHDH, CIMAP1B, CLEC1A, CLSTN1, COL18A1, CORO1A, CORO2A, CRISP1, CRYBB1, CSGALNACT1, CSK, CTBP2, CTNND1, CYBA, CYP3A4, DENND2D, DHX58, DIABLO, DLGAP2, DNAH12, DRC1, EDNRB, ENPP2, EOMES, ESR2, ESYT3, FAM3D, FBXO15, FGF12, FGF19, FGF20, FKBP11, FPR2, FREM3, FTMT, FUCA1, FUZ, GAREM1, GARIN6, GCC1, GJB5, GLS2, GLYCTK, GNAO1, GOLGA8B, GPR180, GRIN2D, GRIP1, GRM2, H2AC16, H2BC3, H3C11, H3C3, H3C8, H4C13, HAGHL, HIC1, HIPK4, HLTF, HNF1B, HOXA10, HOXA11, HOXB8, HOXC6, HRC, HRNR, HSD17B10, HSPA1A, HSPB9, IGFL4, IGSF1, IKBKG, IL25, IL2RB, IMPA1, INPP1, IRF7, IRS2, ITPRIP, JMJD8, KALRN, KAT2A, KCNJ14, KCNK4, KCNV1, LAT2, LCE5A, LEUTX, LIFR, LIME1, LIMK2, LINGO2, LOXL1, LRFN4, LRRC52, LRRFIP1, LRTM1, LY6G6D, MAP1LC3B2, MAST4, MCTS2, MDH1B, MED12L, MIXL1, MLIP, MPP1, MTCL1, NCKAP5, NCOA4, NDC80, NETO2, NEUROD6, NGF, NLRP1, NOP58, NRIP2, NTSR1, NWD1, OCRL, OPTN, OR13A1, OR4F15, OR52B2, OR52W1, OR8B4, PAQR3, PCDH20, PCDHGA7, PDE4D, PDZRN3, PEG10, PKNOX2, PLAAT2, PLAC1, PLCB4, PLEKHM3, PLSCR2, PLTP, PPP2R2B, PRG2, PRICKLE2, PRKAG2, PRR16, PYDC1, RAB1B, RAB30, RAG1, RALYL, RARB, RASGRP2, RCAN1, RERG, RGS6, RHBDL1, RND1, RSPH9, SCN11A, SEC31B, SEPTIN9, SFMBT1, SFTPB, SGCE, SGMS1, SIGLEC12, SLC16A7, SLC22A23, SLC35G2, SLC49A3, SLC4A5, SLC8A1, SLCO1A2, SLITRK4, SMAD7, SOX2, ST3GAL1, STEAP4, SYNPR, TARBP2, TCEA3, TCEAL4, TFF3, THBS1, TIAM2, TIMP3, TJP2, TM4SF1, TM7SF2, TNNI2, TNS1, TNXB, TP53INP1, TRAF3IP3, TREX1, TRIM71, TRIM72, TRIP6, TSC22D3, TSPAN31, TSPAN32, TSPEAR, TSR2, TUBA1A, TUBB3, UBE2E2, UBXN10, USP29, VGLL3, WNT7A, WNT8B, YTHDC1, ZHX2, ZNF257, ZNF300, ZNF302, ZNF311, ZNF382, ZNF423, ZNF578, ZNF610, ZNF717, ZNF785, ZNF804B, ZNF99

Column: mmc3.xlsx-HyperM_DMRs-Unnamed_0
Genes (84): A2M, ABCB7, ANKRD11, ARHGAP27, B3GALT4, BCAR1, BNIP3, BRCA1, CACNB2, CCDC106, CCDC39, CCNA1, CCNY, CD33, CDH13, CDH4, CHDH, CLEC1A, COL18A1, CRISP1, CSGALNACT1, CSK, CTBP2, CTNND1, DENND2D, DHX58, DLGAP2, EDNRB, FAM3D, FPR2, FREM3, GJB5, GLYCTK, GOLGA8B, HSPB9, IKBKG, INPP1, KAT2A, LIFR, LIMK2, MDH1B, MPP1, NCOA4, NGF, NLRP1, NOP58, OCRL, OPTN, OR8B4, PCDH20, PCDHGA7, PKNOX2, PLAAT2, PLSCR2, PPP2R2B, RARB, RCAN1, SEPTIN9, SFMBT1, SGMS1, SIGLEC12, SLC22A23, SLC49A3, SLC8A1, SLITRK4, SOX2, TCEAL4, TJP2, TNNI2, TP53INP1, TREX1, TSC22D3, TSPEAR, TSR2, UBE2E2, USP29, WNT7A, ZNF257, ZNF300, ZNF382, ZNF578, ZNF610, ZNF717, ZNF99

Column: mmc3.xlsx-HypoM_DMRs-Unnamed_0
Genes (185): ABAT, AFF2, ANK1, ANKRD6, APBB1, ARL10, ASB4, ASCL2, ATP10A, B3GNT9, B4GALNT4, BHLHA15, BRME1, C16orf86, C3orf62, C6, CA7, CACNA1E, CACNA2D3, CASK, CC2D1A, CCDC78, CCDC80, CCDC85B, CDH11, CDHR5, CELSR3, CEP41, CFAP144, CHD5, CIMAP1B, CLSTN1, CORO1A, CORO2A, CRYBB1, CYBA, CYP3A4, DIABLO, DNAH12, DRC1, ENPP2, EOMES, ESR2, ESYT3, FBXO15, FGF12, FGF19, FGF20, FKBP11, FTMT, FUCA1, FUZ, GAREM1, GARIN6, GCC1, GLS2, GNAO1, GPR180, GRIN2D, GRIP1, GRM2, H2AC16, H2BC3, H3C11, H3C3, H3C8, H4C13, HAGHL, HIC1, HIPK4, HLTF, HNF1B, HOXA10, HOXA11, HOXB8, HOXC6, HRC, HRNR, HSD17B10, HSPA1A, IGFL4, IGSF1, IL25, IL2RB, IMPA1, IRF7, IRS2, ITPRIP, JMJD8, KALRN, KCNJ14, KCNK4, KCNV1, LAT2, LCE5A, LEUTX, LIME1, LINGO2, LOXL1, LRFN4, LRRC52, LRRFIP1, LRTM1, LY6G6D, MAP1LC3B2, MAST4, MCTS2, MED12L, MIXL1, MLIP, MTCL1, NCKAP5, NDC80, NETO2, NEUROD6, NRIP2, NTSR1, NWD1, OR13A1, OR4F15, OR52B2, OR52W1, PAQR3, PDE4D, PDZRN3, PEG10, PLAC1, PLCB4, PLEKHM3, PLTP, PRG2, PRICKLE2, PRKAG2, PRR16, PYDC1, RAB1B, RAB30, RAG1, RALYL, RASGRP2, RERG, RGS6, RHBDL1, RND1, RSPH9, SCN11A, SEC31B, SFTPB, SGCE, SLC16A7, SLC35G2, SLC4A5, SLCO1A2, SMAD7, ST3GAL1, STEAP4, SYNPR, TARBP2, TCEA3, TFF3, THBS1, TIAM2, TIMP3, TM4SF1, TM7SF2, TNS1, TNXB, TRAF3IP3, TRIM71, TRIM72, TRIP6, TSPAN31, TSPAN32, TUBA1A, TUBB3, UBXN10, VGLL3, WNT8B, YTHDC1, ZHX2, ZNF302, ZNF311, ZNF423, ZNF785, ZNF804B

Column: mmc4.xlsx-DMRS_gene_bodies-Unnamed_0
Genes (330): A1CF, A2M, ABCC8, ABCC9, ABTB3, ACOT7, ACOXL, ADARB2, AFF2, AFF3, AGAP1, AGFG1, AK8, AKAP6, ALOX5, ANK3, ANKRD34A, ANO6, APH1B, ARAP3, ARHGAP23, ARHGAP26, ARHGAP6, ARID3A, ATP2A1, ATP8B4, AZGP1, BAIAP3, BANK1, BCAM, BCAR1, BCL11B, BMPER, BRD2, BRINP3, C7, CABP1, CACNA1D, CACNB2, CACNB4, CARMIL1, CCND2, CCNY, CDCP1, CDH11, CDH13, CDH4, CDHR5, CDYL2, CELF2, CES1, CFTR, CHFR, CLIC1, CLPB, CLSTN3, CMIP, CNGA4, CNTNAP2, COL27A1, COL5A1, COL7A1, CORO1C, CPXM2, CTNNA2, CUBN, CYP7B1, CYSTM1, DDAH1, DENND1A, DGKI, DHH, DIAPH3, DIS3L2, DISC1, DLC1, DLG2, DLG5, DLGAP2, DNAH1, DNAH11, DNAH8, DNHD1, DNMT3A, DPF3, DPYSL3, EGFLAM, EHMT1, EML1, ENDOV, EPB41L4A, EPHA7, EPHB1, EPHB2, EPHB4, EPHB6, F11R, FAM120A, FAM20C, FAM3D, FAM78B, FBXW11, FEZ1, FGF12, FGF9, FHIT, FKBP11, GALNT18, GAS7, GGT7, GIGYF1, GPC4, GPC6, GRIA4, GRIK4, GRIP1, GRM6, HCN4, HHAT, HLA-DOA, HLA-DPA1, HOXA10, HOXA4, HOXB2, HOXB7, HOXB9, HTR3B, IKBKG, IKZF1, INSYN2A, IQCN, IQGAP2, IRS2, ITGA2, ITIH5, ITPR2, JAK2, JAKMIP3, JPH3, KATNIP, KCNAB1, KCNH1, KIAA1549L, KIF26A, KIF26B, KLF5, KLF6, KLF7, KLHL3, KSR2, KY, KYNU, LGR5, LHPP, LHX3, LIFR, LONRF2, LPCAT3, LPP, LRCH1, LRIT3, LRRC7, LRRTM1, MACF1, MAP2, MAP4K4, MAP7, MCTP1, MED13L, MICU3, MLIP, MPST, MROH2B, MSRA, MUC5B, MYCBP2, MYO1E, MYO1F, MYO7A, MYO7B, MYRF, NALF1, NAPSA, NAV3, NCOA4, NELL2, NFATC1, NFATC2, NIBAN1, NINL, NKD1, NLRP1, NLRP2, NPAS3, NPSR1, NRXN1, NTM, NTN1, OCA2, OLFM2, OPCML, OPRM1, PARD3, PCDH7, PCDHGA1, PCDHGA10, PCDHGA2, PCDHGA3, PCDHGA4, PCDHGA5, PCDHGA6, PCDHGA7, PCDHGA8, PCDHGA9, PCDHGB1, PCDHGB2, PCDHGB3, PCDHGB4, PCDHGB5, PCDHGB6, PDE11A, PDZRN3, PGC, PIP4K2A, PLCH2, PLCXD3, PLSCR2, PLXDC2, PLXND1, PNKD, PPFIA4, PRDM16, PRICKLE2, PRKACB, PRKCA, PTGFRN, PTPRQ, PXDN, PXN, RABGAP1L, RBM4, RCAN1, RECQL5, RERG, RGS6, ROR1, ROR2, RYR2, SALL2, SAMD12, SCARF2, SDC1, SEMA3D, SEMA3F, SEMA5A, SEPTIN9, SFMBT2, SFRP1, SGCE, SGCZ, SH3KBP1, SLC35F3, SLC7A9, SLC9A9, SLFN12L, SLIT3, SNTG2, SPATA17, SPIDR, SPOCD1, SPPL3, SPRED2, ST3GAL1, ST3GAL3, ST6GALNAC3, ST8SIA4, STARD10, STIM1, STK24, STK32B, SYNE3, SYNPR, SYT16, SYT8, SYT9, TAFA5, TANC2, TBC1D4, TBX4, TCERG1L, TCF4, TERT, TFAP2B, TFF3, TGFBR2, TJP2, TLL1, TLN2, TM7SF2, TMEM163, TMEM232, TMPRSS6, TOLLIP, TOX2, TRIM25, TRIM72, TRIO, TRPV6, TSBP1, TSC2, TSC22D3, TSPEAR, TUSC3, UBASH3B, UNC13A, UNC5D, USP10, USP25, USP6NL, USP7, UST, VPS13B, WNT7A, ZBTB20, ZFAND3, ZMIZ2, ZNF232, ZNF695, ZNF804B, ZSCAN1
